Paper: PMC13722398
Source: Rummagene, which extracts columns of genes from supplementary tables. Genes are given as human symbols even where the study used another organism, and not in the table's order.

Column: jci-136-199141-s186.xlsx-Figure_6-Panel_A
Genes (264): SRPK1 STK32C CDK7 MAP3K3 CDC42BPA ATM MAP3K5 CDKL1 SMG1 PAK5 NEK11 SNRK IKBKB MARK2 AAK1 CILK1 EIF2AK3 CDK17 PRKCD CAMK2D DSTYK NEK3 HUNK TGFBR1 PLK3 DYRK1B MARK4 MAP4K5 MAP3K11 SRPK2 MAPK15 CLK3 TSSK6 RPS6KA6 MYLK4 CAMK1G CDK8 PAK6 CDK4 MAPK3 ULK2 PLK2 NEK5 MAP4K4 MKNK2 MYLK3 TTK TLK2 STK10 STK16 VRK2 STK3 MOS GSK3A PHKG1 BCKDK GRK6 WNK1 MAP3K21 MAP4K1 CDK13 PINK1 GRK1 MAPKAPK5 MAP3K9 DCLK2 VRK1 CIT CDK9 MYLK2 TNIK PKN3 GRK2 PHKG2 CDK12 TP53RK MAPK10 SLK BRSK2 RPS6KA3 ACVR1B PBK TTBK2 PRKCG MOK RIPK3 NEK9 DYRK1A PAK2 DCLK1 OSR1 DAPK3 LATS2 RIPK4 CSNK2A1 DYRK3 PASK MAP3K15 CDK5 PRKG1 STK32B BRSK1 CDK16 PRKCE MAP2K1 EIF2AK4 HIPK3 TBK1 EEF2K MAP3K1 CDK6 CDK1 CAMKK2 CLK4 MAPK11 GRK7 CDK14 AURKA TRPM6 HIPK4 FAM20C GRK3 MAP3K2 MAPK9 CAMK2A NEK4 BRAF HIPK1 AKT2 CLK1 STK11 BUB1 CDK18 STK38L EIF2AK1 CSNK2A2 DAPK2 PRKCI MARK1 UHMK1 STK26 CDK19 MAPK1 GRK4 BMPR1B BMPR2 PRKD2 CDC42BPB MST1 ROCK2 EIF2AK2 NUAK1 DYRK2 MINK1 CAMK4 WNK3 PRKACA STK24 PAK3 MAP2K5 SBK1 MAK BMPR1A PLK1 CLK2 PIM1 ACVR2B STK33 GAK DYRK4 IRAK1 TAOK2 LRRK2 NIM1K CHEK2 GSK3B PIM2 SGK3 MASTL IRAK4 CHEK1 NEK7 CDK3 MAP3K6 MAP3K10 NLK WNK4 PRKCA CAMK2B CDKL5 TTBK1 HIPK2 PDK1 PRKD1 GCK PRKCB GRK5 SRPK3 AKT3 CDC7 HASPIN ATR AKT1 NEK1 STK17A PKN1 ERN1 CDK10 TGFBR2 MAP3K19 CAMK1D MAPK7 PRKX PAK4 PIM3 SIK3 MKNK1 DAPK1 ACVR1 ACVR2A MTOR PRKG2 MELK RAF1 PAK1 MAP2K2 RPS6KA4 TRPM7 CAMK2G ULK1 NEK6 PRKDC MAPK8 TSSK1B RIPK1 MARK3 MYO3A NEK2 PKN2 RPS6KA5 MAPKAPK3 NUAK2 CHUK LATS1 MYLK BMP2K MYO3B NEK8 CAMKK1 CDK2 PRKD3 STK25 ROCK1 IKBKE TLK1 TSSK2 MAP3K20 MAPKAPK2 PLK4 SIK2 RIPK2 RPS6KA2 PRKACB SGK1
